Gene lists read by software from the paper's tables and supplementary files (Rummagene). Names were converted to human gene symbols, whatever the organism studied; row order is not kept.

Genes (646): ST6GAL1, LAYN, TACC1, CCK, SUPT6H, MAFK, ACKR3, TMEM268, POU2F1, HPD, ETNK1, CA3, NAPEPLD, TBC1D1, NCOA2, CHD2, MN1, CLXN, MAPK15, TSPYL6, CR1L, GCM1, PTP4A1, WASF3, S1PR3, BTG3, TMEM41A, DKKL1, GPR146, GUCY1A2, FLG, GPR148, SEMA6B, BDH2, FOXJ3, LMO4, IGF2R, SHISAL1, TENT4A, TRPM5, HTR5A, KIF24, ST6GALNAC5, MAP4K4, RCAN1, UCN, SYCN, SLC20A2, DCK, MS4A13, CORO1C, PPT2, CDK11B, KANSL3, TCN1, HDLBP, MCHR2, FGFR4, ACSL3, VIT, PAK4, CHML, ARF1, SLC5A3, SENP8, DUOXA2, SNPH, C7orf25, TIGD6, MRPS5, CARS1, MGA, CREG1, TMEM114, MED16, SOX15, MCM7, FAM168A, HOXA3, FBXO10, FOXD2, CHD8, HELT, ZNF135, EIF4G3, ADAMTS15, PRKD1, PTPRE, SYT5, HHIP, SRPRB, DEPTOR, OTOP2, RIOK1, DYRK2, BRME1, PAFAH1B1, ZNF280B, KCNH1, CYRIA, AZI2, MEDAG, GRM8, ABHD6, YWHAZ, PHYHIPL, ARPP19, SULF2, AP1B1, PLA2G7, SACK1B, KIF21B, IL10RA, LRRC3, NECAB1, CHST14, VGLL4, ASZ1, HSF4, DLEU7, PPP2R2D, DEPDC7, ARL4C, RRP1B, DNAJC5, FLI1, ABHD3, HOXC13, ADHFE1, TSKU, PTPRJ, ENPEP, CKB, KPRP, TULP1, MFSD1, CTNNA3, SACK1F, DNMBP, NDUFA13, PDS5B, CDKN1A, RGS22, SNF8, ELOVL5, AZIN1, SPART, HOXA5, RIPK1, ACVR1, FAM193B, ACYP2, TTPAL, MRPS6, PLD6, MGAT3, DUOX2, SPATA6L, SLC27A4, PRKAR1B, CHRM5, MON1A, SYT11, ACTA2, ERN1, RNF111, CA13, KNSTRN, SGTA, ZP3, SORT1, TMEM233, KCNA3, OPN3, TMEM40, GPR83, BCO2, LDHAL6B, ANKRD46, MYADM, GRIK5, IQCK, ATXN1, MLNR, ELF4, MYO1A, PIK3R1, ORAI3, CPQ, ANGPT1, PLEKHF2, FAM20B, PRDX6, GALNT1, EPHX1, LRP1B, LARGE2, RHOU, VAMP5, SETMAR, CCNJ, H3C12, OR8B8, PACSIN1, TSSK6, SNX18, CLN6, MFAP2, BSCL2, RERE, TMCC2, ZMIZ1, CALHM6, SLC6A7, VPS37B, ZNF704, CNDP2, KIZ, SCAF8, HCAR1, TESK2, TSC22D3, NRBP2, KCNA10, L3MBTL3, MPP3, LOXHD1, ZMYND10, CCNP, COL23A1, EFCAB8, RCBTB1, BCR, SMG7, ZC3H11A, PARP12, ATOH8, FXN, CDKAL1, NUP58, ZNF516, PLEKHF1, RLIG1, KCNQ1, PLPP2, AIM2, GPR156, DEUP1, PON3, LRFN1, CPEB4, VEGFA, ZNF483, ADCY7, EIPR1, MMP14, AP1S3, ELFN1, PLPP6, SCNN1G, YEATS4, CRB3, FFAR1, CD96, FIGNL2, CFAP92, KIF17, IGSF10, WHAMM, EVPLL, CCDC80, SEC31B, FYN, ALDH5A1, RASL11A, PARP6, C10orf88, TXNL4B, NIT2, PLCD4, SLC14A1, SLC40A1, PPP1R26, TMEM183A, ADRA2B, DNA2, ANKRD55, SOCS2, VWA3B, COXFA4L2, NHSL1, TIAM2, BOC, SAMD4A, NCAPG2, SNRPF, AMER1, TTC9B, ALDH8A1, ARPP21, H1-7, OR2B11, GDPD2, ZBTB46, CENPV, ITPRIP, EML1, ZNF275, SYTL2, HLA-DOA, DCBLD1, DUOX1, TNR, HOXA6, LPO, CHST13, AVEN, TBCD, TENT5B, MDFIC, DCAF5, BARHL1, C1GALT1, GAPDHS, DUSP10, SIAH1, AOX1, ARRDC2, TAF1A, DDAH1, ATCAY, RRP15, VARS2, ADPGK, EVA1A, FSTL4, BTBD10, AK3, UPP1, AHCYL1, FABP4, SLC26A8, PLOD2, POM121C, FKBP5, SERP2, CSRP1, ZPBP, MICA, SLC8A1, POM121L2, LYPD6B, MYBPH, LSG1, RAB3A, CATSPERT, TM4SF19, ZNF165, HEG1, KCNK15, DTNBP1, MYO9A, C1orf35, FAM184B, FYTTD1, CDC73, PLEKHA2, ERMAP, LYNX1, KRT80, DICER1, H4C2, COL17A1, DDX52, SLC22A10, PDPR, ADAM30, PZP, TNK2, GJB3, AKAP11, CNNM4, PTGER4, KSR1, ITGB1, RNF39, LIAT1, C16orf46, CC2D1A, PUF60, ZNF678, CPM, FAM111A, ZNF580, DHX38, SMOX, CRY2, GRPEL2, SPIDR, DHRS11, GJB7, SYCP2L, RPF1, RAB6B, ZMYM2, NPPC, PXDNL, SLC35A2, MOB3C, PPP1R16B, CCDC13, TMEM240, RWDD3, PTHLH, HSD17B12, SSC4D, DUSP26, PRXL2A, DLL3, CIZ1, HMGXB3, HYCC1, KRABD3, ADRA2A, ZNF844, RB1CC1, EXOC3L2, EVC, MICU3, ZBTB20, TADA1, CCDC85C, PPP1R3F, BRINP3, ENC1, MEIOB, RCC1, CHLSN, APBA2, GALC, TRAPPC12, PIGM, AHNAK, MT2A, LANCL2, DGCR8, ARL5C, SUN1, ZNF264, DDC, PDPN, INPP4A, SIAH3, SLC6A9, POLR3GL, KCNJ5, RABGAP1L, PLIN5, TFAP2E, LSMEM1, CSTPP1, SOWAHB, NXT2, CCND1, FADD, PDRG1, SLC44A3, SSB, RNASE7, KCNC4, ATP6V0E2, SMIM8, CD320, KNOP1, KCTD12, DYM, PNLDC1, PDK4, CERS2, NPL, GSE1, ODF2L, CDK5R1, CDH10, CSF3R, XIRP1, RNF11, HOXA2, LIN9, PDE4D, MAGOH, AGPAT3, SLC30A3, FOXP4, UBE2E2, HYKK, LRRC8B, HDAC4, TGFBR1, SRY, HAUS7, HPDL, HRH1, ARFGAP3, PLD1, ADCYAP1R1, CHN2, EVC2, LRRN2, TRAF2, LYST, NFATC1, SLC2A1, DLX4, KDM5B, YJEFN3, QNG1, PAG1, NFKBIE, ZNF800, TOM1, REEP1, PLGRKT, REM2, LGALS8, PRRT3, SPTBN1, GON4L, C3orf70, NEK6, RAB36, GFRA1, TRIM9, ALDOA, TMEM71, VPS39, ANKMY1, DIS3L, CLCNKB, ZNF672, CTHRC1, ZNF575, DHX40, EIF2AK4, DPEP1, STK10, TCF21, DUOXA1, TRANK1, USP36, SCTR, TMEM121, NTNG2, MTFR1L, HSF2BP, CHUK, PMAIP1, WASHC5, GPD2, USH1G, SHISA3, ACSF3, ASPRV1, MALL, SLC7A1, PPP1R3G, RABGGTA, ECHDC3, ACSS1, MACF1, DHRS12, SLC45A3, MRPS21, GPR137B, ZCCHC3, RASGRP1, MPPED1, TMEM67, GTF2A1, FGF3, PAIP2B, DSTN, KDM4B, LRFN4, LMO7, RBM15B, EFNA1, ZNF311, RAI14, G3BP2, CD81, INSM2, MYO1E, SLMAP, AK9, AKR7A3, RTN2, PIGS, ZBTB18, PON1, AKAP6, BLCAP, LCOR, USH1C, IL1A, MORF4L1, SPATA13, RAN, SSH1, MEIOC, FNDC1, ZFX, TCP11, ABHD5, UNCX, KCNG4, PIP5K1B, ADARB1, EPHA3, CCDC126, HOXC6, KIAA1671, DBF4B, COQ8A, THUMPD2, NKAPL, PGBD5, NLGN1, FHAD1, ANKRD9, CAV1, AGL, MTX3, AKTIP, KIFC1, RETNLB, ZNF76, MDP1, CD226, CACNB3, RNF5, RSPH9, ZNF750, TNFAIP2, PELI3, NFATC4
Column: oncotarget-06-15265-s002.xls-Feuil1-geneID
Caption: we observed also that 1 254 genes were hypermethylated in this same group 1 (**Supplementary Table S2**)

Genes (1134): CLIC5, CSGALNACT1, RHBDF1, GRAMD2B, NDUFAF5, DAW1, CLTRN, NTSR1, PPP2R5B, IGF2BP3, RPL36A, PANX2, HOXD11, GAREM2, ZNF90, CSRP2, ADRB3, ANKLE1, BMP7, CDK5R2, NEFL, ST8SIA5, OR10A6, ACADS, FAM90A1, AXL, ZNF98, NR2E1, BRSK1, TLE2, EPB41L1, GABRG3, FSTL1, SLC23A2, ZNF705D, SOSTDC1, STX1B, MSN, CDKL3, SLC6A11, LYSMD4, CIMAP1D, WDR74, RGS9BP, MT1E, ANO1, ASAH2B, ASB11, PLEKHG5, ST6GALNAC3, XKR6, TRPC7, C12orf42, RBM44, DIPK1C, LHX1, MEIS2, AKR1C4, MAPK7, PNMA2, HTR4, C12orf60, TLE1, TASOR2, ASCL4, HYI, ERC2, MIMS2, ATAT1, GPR162, PRR20A, GNAL, HPCA, ACSL1, ZNF684, NINL, LHFPL2, APOL2, CSNK1E, CDC23, CACNA1A, CELF1, JPH1, MYL2, TEX11, ZNF620, GABRA5, SLC38A3, SHISA4, PRELID3A, PHACTR3, SNX22, ABHD17A, PPFIBP2, FADS6, EZHIP, BACH2, FUCA2, ACOXL, ZIC1, CRCT1, AGBL2, SMUG1, KCNA6, GLTPD2, TPTE, NT5E, FRG1, PRR20B, USP18, CHRNA3, B3GAT1, ARMH1, LHPP, PTK6, FOXD3, PRR15, ZBTB44, MYH4, C5orf46, LRRC3B, WDR70, TMEM98, TP53AIP1, LRRC61, RMI2, TMEM163, ZNF69, MYLK, HIC1, AQP5, PLSCR2, ATL3, TBC1D16, RBPJL, PLD5, MICALL2, TSR2, PAMR1, APOBEC3F, TMEM132C, RBP7, BRINP2, PWWP2B, TMTC2, WNT3A, SGK3, ZNF605, WDR81, ADRB1, OSBP2, PXDC1, ZNF714, ALDH3B2, RIPPLY2, KCNV1, CFAP300, FEM1A, PSKH1, AASS, MAP1B, ATP11C, ZNF257, NLRP6, TRIL, SEC22B, PPP5C, CBR1, TTLL6, GLB1L2, PRRC1, ARSI, NGEF, SULT1B1, DPP6, PAQR5, HOXD10, MCOLN3, BNC1, IFITM3, PRKAA2, OPLAH, DOK5, EIF4E, NETO1, TRMT9B, ATP8A2, SCN4B, CLMP, WSCD1, HAPLN2, MAPK10, MOXD1, CABP2, HRH3, CUL4B, RASL10A, DYNC1I1, UCP1, CT45A1, SIX1, IGF2BP1, TLX2, FAM47A, SLC6A3, KDELR1, KRT222, ALPK1, ERICH3, PTF1A, DSE, NOVA1, LPAR6, SDR42E1, PTGIS, DLG3, HNRNPD, ZSCAN4, FZD10, STC1, RGS20, ZNF716, CEACAM20, FERMT1, LPAR4, ESRRA, H2BC3, KCNJ1, OSBPL9, PRRG3, CGB1, TOX3, EOMES, FANCF, C1QTNF2, FGF6, ARHGDIB, ACTN3, KCTD17, PPARG, PRLR, MKX, CIMAP1B, ZNF253, TBX4, GALNTL5, TTLL13, ADCY6, H2AC16, ENPP4, GSTO2, ZNF506, HYAL1, KCNC3, GSAP, AP3M2, ZAR1, FBLIM1, PAQR6, HS6ST1, HPSE, GALR2, SMARCA4, TMEM171, HLA-DQB1, GAST, CNNM1, PDZRN3, SOX17, IGFBP3, SULT2B1, LY6H, DTX3, LINGO3, HDGFL3, MGAT4C, MMP16, TARM1, BHLHE23, TMEM53, SLC9A3, PLXNB2, MPC1, PBX2, NAXD, AGBL4, GLS2, IFT27, HOXD1, ALDH1A3, ZSCAN5A, FOXE1, RAB26, HLA-G, TPBG, TCF23, ZNF442, PIGY, NPAS2, PRAMEF20, BCAM, SHISAL2A, SPP1, GSTK1, SHISA9, PCDH17, PROM1, HOXD3, CASZ1, SOX21, HTR2A, PTAFR, GABRG1, MAP4, DAAM2, ECEL1, HTR3E, UBE2QL1, CIDEA, NTRK2, SLC2A14, TRMU, ACTC1, BEX3, ACOT9, FUNDC2, CALB1, PCDHB4, FOXQ1, AVPR1B, TRPC4, SLFN12, ST6GAL2, ELAVL4, HOXB3, CDC42EP1, TCEAL9, PI4K2A, ALOXE3, HSPB1, DAND5, ZNF555, CDC50B, THG1L, PCDH8, MARCHF11, CEACAM19, ERG, MATN4, ATF2, BCAR3, TNXB, HOXC11, NDUFA3, TAS2R5, PNPLA1, HAND2, ALKAL2, COBL, RRM1, LNX1, COX7B2, HSPG2, ZNF362, KCNJ6, SNED1, ESF1, FRS2, SLITRK2, SGCE, ZDHHC19, ZIM2, FOXJ1, KLK13, SNX25, CUL1, UQCC4, EDN3, CDC25B, EYA2, PNPLA6, GPR85, HECW2, BLTP3B, PCDHB6, FRMD6, CARTPT, YBX2, MT1F, EPHA10, ARID1B, MID2, RFX4, CXXC1, CADM2, RAI2, METTL16, GRM5, MAP3K9, ERBIN, VMO1, RPS6KA2, PCDHB8, DMD, ZBTB4, ALKAL1, HYAL4, TET1, ZNF208, DNASE2, PAGE5, PGGT1B, MEGF10, EGFL8, TLX1, FAM170A, CELF2, MLF1, SIRPA, POU4F3, TUBA8, CHGB, MATR3, TOX2, CPEB1, MRPS24, ADCY8, MCOLN2, COX7B, HCN2, HSPA1A, SLC6A8, SSTR2, ZNF132, MTARC1, TSPAN2, PITX3, ACTL10, AMZ1, NEXN, ZNF385B, CD248, SIX3, PEG3, FNBP1L, SIX2, RNF135, POU3F2, KLF14, NPNT, MAGI2, PCDHB15, LHB, LXN, PCDHB14, KCNMA1, HMGCLL1, SETD4, POGLUT3, NRXN2, MAPK4, PFKFB2, EGLN3, PIP, VPS72, HCK, BARX2, POU2AF3, ZNF875, SEC14L5, ADAMTS16, NKX6-2, PRR20C, RAP1B, SERHL2, MAP3K12, MAML2, DRAXIN, MARCHF3, H2BC18, DCAF4L1, GAD2, ZNF233, SYNPR, P4HTM, CGAS, HSD17B1, LRAT, AVPR1A, SUPT20HL2, SERTAD4, COL22A1, SCGN, ZNF574, LAMA4, FAM20C, NOTCH3, ARHGEF4, GFM1, RFX6, GAGE10, MICU1, CMBL, ARHGAP9, KCNK12, NAT2, TBX15, CATSPERE, B4GALNT4, USP6, RTBDN, PCDHB11, ASPHD1, ESRP1, MGST1, NTM, ACOT4, L3MBTL1, HOXD13, PPP1R42, CTPS2, PLEKHA8, PPFIA3, TSPY4, WNT3, GRIK3, PHEX, RAD51AP2, FIGN, CCDC149, CACNA1D, STC2, ARHGAP40, GALR3, MPIG6B, OAT, VEPH1, CXCL1, ADAM12, ITIH5, TMEM132E, GIMAP4, IFT74, GPR143, CMTR2, H2BC26, C5orf24, C4orf51, PAIP2, SFRP1, HOXC10, AEBP1, SLC13A5, CLK2, MAL2, PLPPR4, CKM, SACK1C, CORO1B, TAF7L, SAGE1, CYP24A1, RBMY1F, KCNIP4, GPR173, IRGM, LTA, IRF4, SHOX2, GPR176, ZNF518A, BMI1, RAB5B, UBE2D2, CYP1B1, HEYL, CHST10, GABRB2, DCC, COL9A3, TCP10L, PPP4C, ACOT2, KMT2C, HOXB9, GLRA1, H2AC25, ATP6V1C2, PCDHB3, ZNF611, HRH2, MAGEA4, ESYT3, C11orf87, PRR20E, FOXD1, ZNF853, MREG, KLHL14, SAR1B, GRM1, TRIM36, CDC42BPB, MAFB, DUSP19, HLTF, MED12L, ARHGAP29, COL21A1, MCTS1, CRACD, SNURF, ZC2HC1A, KCNB1, CCDC9B, RPH3A, RFESD, CHRDL2, SYT13, CYB5R1, ZNF717, TCEAL5, MT1H, FRMD5, SLC6A2, KCNH8, GBX2, DKK3, NRG1, GJA1, FANK1, GREB1L, TAFA2, NKX2-3, SLC30A10, EIF5A2, GRIA4, RAP1GAP2, CALD1, EGF, MLC1, SLC18A3, ACCS, RARG, ISYNA1, ARHGAP24, CDH11, DPPA2, ALDH1L1, TESPA1, ARHGEF28, ELOVL2, SOX14, WFIKKN1, FAM181B, PPP1R2C, CNMD, SLC14A2, DAPK2, GIMAP7, PSORS1C1, CCNI2, WFS1, RFPL2, VWC2, ESPNL, NUAK1, CBX5, HPGDS, SLC29A1, SLC37A2, ZNF701, SLC7A14, MOS, PODN, SRRM4, MID1, SCRN1, ZSCAN18, RGPD3, ATP8B4, OR8A1, ACTL6B, BAIAP3, SLC22A3, TMEM132D, A4GALT, ZNF738, LLGL2, SERPINF1, JADE1, COL12A1, RCOR2, RSPO2, HMCN1, LRRC4C, ZNF18, EPB41L3, NHLH2, RAB40AL, MYF5, CTXN3, MOCS1, NAT1, ERICH5, GIPR, FOXI3, CTTNBP2NL, TMPRSS2, CYB5R2, NEFM, ONECUT2, CMKLR2, CYP27A1, C7, ANO10, ELF2, SLC7A2, ANKRD33, ASCL1, EFCAB10, ZNF107, ZIC4, EVX1, SYPL2, SLIT3, KLK7, GABRG2, ROBO3, MAD2L2, IRX5, LYPD5, KLHDC8A, GJD3, HOXB4, ATP13A4, CFAP74, RIPOR1, CECR2, IL12RB1, SLC29A4, ARMCX3, HTR2C, NPY, DOCK1, LRFN5, THNSL2, TFDP3, DNAJC11, ZNF112, CFAP90, DUSP22, PAPPA, SIX4, ACTN2, AIFM3, TMC1, ALG13, SFRP2, ADAD1, ABCD2, CIMIP1, SMCO2, RAB7A, HTR1E, PYCARD, LAMP3, CSMD2, ILDR1, LOXL2, TTC27, ZEB2, TRH, TMEM45A, KCNH5, ELL2, FBLL1, UEVLD, WDR49, FAM162B, CACNA1E, PRLHR, FILIP1, ROBO1, CHL1, ANKAR, TMIE, MGARP, MSRB3, PFAS, NFIB, ACTR3C, CIBAR1, PRR20D, EMILIN1, LAMA1, PTPRO, ZNF430, EPGN, PGAM4, RNLS, TBC1D25, NGF, CXCL14, KCTD1, ZNF808, HSPA1L, OR2A5, VWCE, FXYD1, ZNF708, GRIA3, TMSB15A, ZFP37, OSR2, ADGRB1, GOLM1, KIAA2013, KRT6C, PENK, FAM135B, GABBR2, COX4I2, NSD2, PTCH2, PIANP, MS4A5, NEUROG1, CYP26B1, FAM53A, SHISA2, LRIT3, PCDHB2, HBP1, ZBTB8B, PLEKHA5, NCMAP, TGFBR3, CCKBR, CNPY1, ISLR2, EN2, KLHDC7B, NECAB3, TEAD1, UBE2L3, SERPINB9, ATF7IP, C2orf81, TSTD1, SNCA, PREX2, NUMBL, ACVR1C, CTSF, MAPRE3, TAFA4, CD40LG, SLC1A3, C19orf73, TEX15, RAD21L1, AMER3, BABAM1, NPBWR1, MORN3, WDFY3, EBF3, TMEM220, FUCA1, SMARCC2, OTP, CNN3, CCDC62, ELOVL4, FGFR2, TEKT1, KCNJ12, SMCO3, EMILIN3, PIPOX, PCBP4, PRSS8, ARHGEF6, HS3ST2, MGLL, L1TD1, LSM2, MARCHF1, PXDN, CCDC160, SLC25A44, BCL11A, GULP1, OTOP1, CYB5A, ARL9, NAT16, GLYATL3, LY75, POM121, LTBR, LRIT1, ZNF350, NALF1, LMX1A, HBA2, ARG2, TAS1R3, VWA2, PRR18, RSPH4A, FGF2, PTCHD4, DGKI, KCNJ2, TUBG2, CHM, CCDC63, VSX2, ZNF560, BASP1, FEZF1, RNF125, LIMS2, POU3F4, PMM1, ISM1, CADPS, KLKB1, FAT2, ZNF572, ACVRL1, ZIC2, TRIM2, INSYN2A, SMOC2, SLC15A1, OR10Q1, SNAP91, NCAM2, NEUROD1, C11orf91, GBX1, GALR1, NUAK2, NKX3-2, GLT1D1, ZDBF2, ALDH2, CYFIP2, SULT1E1, PABPC3, TTLL7, SLC16A1, CFAP69, S100P, GRIN2A, MARCKS, CDC42SE2, RNF217, CEP170B, LYSMD3, OSCAR, NUB1, MRGPRD, TOP1MT, GPR26, ESX1, CYP11A1, ZNF462, CHST4, BSX, EPHX2, PPP1R36, ZNF35, PRDM13, FAIM, TMEM9, UTF1, DMRT2, SETD9, KIAA1217, RALYL, GCHFR, WIF1, GJA5, SYT1, SPON1, FEZF2, SLITRK3, TCEA2, GPR84, CTSV, TCEA3, FLRT2, FAM178B, HID1, CLIC6, CTNNA2, IL31RA, ANXA2, HSD17B8, CFAP43, KXD1, TTLL8, ZNF114, BACE1, TSPY2, NKX2-2, YOD1, VANGL2, TRIM60, SLAMF7, TMEFF2, PLLP, FAM20A, COXFA4L3, HCN4, CDH8, NICN1, HES3, F2RL1, NR2F2, SLITRK1, PLCD1, ATP7A, TACC2, GSC, TLR6, PRDM9, TCEAL1, POLR2J2, ZDHHC24, TUBB2B, KNL1, PIWIL2, PEG10, FHIP1A, SLC16A9, KCNQ4, SPTBN4, B3GALNT1, HNRNPL, FAM131A, CTC1, SAMHD1, TTC12, FRMD4A, IL1RAPL1, RBM20, OR4A15, ZNF273, RBAK, SIM2, RNF212, PTPRG, ARSD, PHOX2A, GRP, FAXDC2, KCNJ16, QRFPR, FHIT, CELSR3, KLB, PLCXD3, MTERF2, ZNF91, THEM5, GNA14, LARP1B, TGFBI, TRIM61, CGNL1, NUGGC, ART3, HTR1A, UBB, ENPP5, PKP2, OPRPN, EMX2, NPPB, CTNNA1, MORN4, PAK3, KLK14, ZNF300, MAGEL2, CAVIN1, NTSR2, CATSPER2, RAD23B, TERB1, SLC7A10, SLC5A8, ANKEF1, SLC16A12, SKP1, PLEKHB2, SLC7A6OS, APBB1, IFI30, LHFPL4, BOLL, PCDHB5, FAM209B, PLAAT1, PGCKA1, RUBCNL, ADPRH, FBN2, WDR86, DOC2A, DMTN, PRMT7, RTL8B, CBFB, CHAT, BAHCC1, DGCR6, MSI1, SPOPL, CDKN1C, L1CAM, MEGF11, CYYR1, GPR6, SPATS2, YPEL3, MYO3A, TRPA1, SLITRK4
Column: oncotarget-06-15265-s003.xls-Feuil1-geneID
Caption: 1 254 genes were hypermethylated in this same group 1 (Supplementary Table S2 and **S3**)

Paper: PMC4558150
